Paper: PMC4109124
Gene lists read by software from the paper's tables and supplementary files (Rummagene). Names were converted to human gene symbols, whatever the organism studied; row order is not kept.

Column: TSWJ2014-294513.nxml--Feathers
Caption: prismatic part (Part 1) used by Zhang et al. [5] is illustrated in Figure **3**  Features, operations, and machining information for Part 1F1F2F3F4F5F6F7F8F9F10F11F12F13F14
Genes (5): F3, CD1A, CD4, F5, F2

Column: TSWJ2014-294513.nxml--Features
Caption: prismatic part (Part 1) used by Zhang et al. [5] is illustrated in Figure **3**  Features, operations, and machining information for Part 1F1F2F3F4F5F6F7F8F9F10F11F12F13F14
Genes (8): ATP5PF, F7, F9, F8, F10, F5, F2, F11
